Paper: PMC9412999
Gene lists read by software from the paper's tables and supplementary files (Rummagene). Names were converted to human gene symbols, whatever the organism studied; row order is not kept.

Column: toxins-14-00563.nxml--Molecular
Genes (5): CD19 CD22 CD33 CD38 TNFRSF8
